Paper: PMC10179490
Source: Rummagene, which extracts columns of genes from supplementary tables. Genes are given as human symbols even where the study used another organism, and not in the table's order.

Column: ijms-24-08353.nxml--Gene_Symbol_of_1
Caption: 10 genes in Table S4 because they showed abrupt score changes (Figure 2 and **Table 1**)  Top 10 best-ranked and worst-ranked genes based on QW score values-LRP2GTPBP2SPARCTBL3CYP2A13GTF2E1DHX16GKAP1SYT1CALM3RASD1CNTN4LYPD6SLC36A1RGS7SLC6A1PCSK2PSG4
Genes (18): CALM3, CNTN4, CYP2A13, DHX16, GKAP1, GTF2E1, GTPBP2, LRP2, LYPD6, PCSK2, PSG4, RASD1, RGS7, SLC36A1, SLC6A1, SPARC, SYT1, TBL3
